Source: Rummagene, which extracts columns of genes from supplementary tables. Genes are given as human symbols even where the study used another organism, and not in the table's order.

Genes (15): COL5A1 ADA2 GPSM1 DTX2 HIRA LAMB4 SNAPC4 ENTR1 TRIM16 DOC2B TYW1B HLF BID CECR2 GSC2
Column: btz369.nxml--Positions_range
Caption: The genes that the selected promoter regions correspond to are listed in **Table 2**  Promoter regions selected by the deep neural network for individual promoters108000837–108023643LOC105375113LAMB4LOC105375607TRY2PTYW1BLOC101929756DTX2136334910–136355183GPSM1SNAPC4COL5A1LOC105375972SDCCAG367877749–67891928TRIM16DOC2BaHLF19403582–19439165HIRACECR1LINC00895BIDMIR3198-1GSC2CECR2

Paper: PMC6612814
